Paper: PMC6439621
Source: Rummagene, which extracts columns of genes from supplementary tables. Genes are given as human symbols even where the study used another organism, and not in the table's order.

Column: Table_1.xlsx-S6_Human_exercise_expression-Unnamed_1
Caption: We illustrate our literature search in Supplementary Data **S1**  Click here for additional data file
Genes (25): ACTN3 ADCY5 ADCY8 ADRB2 BDKRB2 CD47 CRYM HIF1A IL15 MEF2C MYOZ1 NR4A3 PCK1 PKNOX1 PPARD PPARGC1A PPARGC1B PPP3CA SIRT4 SLC5A7 TFE3 TFEB THRA TRIB3 TRPV1
